Paper: PMC3766266 (part 51 of 105)
Gene lists read by software from the paper's tables and supplementary files (Rummagene). Names were converted to human gene symbols, whatever the organism studied; row order is not kept.

Column: 1476-4598-12-70-S6.xlsx-c2_all_v3_1_symbols_7ARACNE_FAe-Unnamed_105
Genes (953): ABCC5, ABCC8, ABHD3, ACAA1, ACAD11, ACOT4, ACR, ACSL4, ACSS3, ACTA1, ACTN3, ACVR2A, ADAMTS18, ADAMTS8, ADAP1, ADCY7, ADCY9, ADGRE1, ADH5, ADM, ADRB2, AFP, AHCY, AIFM1, AKAP10, ALCAM, ALDH2, ALPP, AMIGO2, AMY1A, ANGPT4, ANGPTL8, ANKFN1, ANKRD10, ANKS1A, ANO1, ANO9, ANXA3, ANXA7, AOX1, AP1S1, APH1A, APOD, AR, ARAP3, ARFGEF3, ARFRP1, ARG1, ARHGEF7, ARID3A, ARID4A, ARL4C, ARMCX1, ARPC4, ARPC5, ARPP19, ASNS, ASPRV1, ATF7IP2, ATN1, ATP1B1, ATP2B1, ATP6V0E1, ATP6V1B2, ATP6V1F, ATP8A1, ATXN7, AURKA, AUTS2, AVPR1A, AXL, AZI2, B3GAT3, B4GALT6, BAG6, BATF2, BAX, BBLN, BBS4, BBX, BCAT1, BCL2, BCL2L1, BDNF, BEND7, BICD1, BIN2, BIRC3, BLNK, BMI1, BMP2, BMP2K, BMP4, BMP7, BNC1, BORA, BRCA1, BTG2, BZW2, C1QTNF12, C1RL, C1orf226, C1orf54, C3AR1, C3orf38, C4BPA, C4BPB, CA1, CA3, CABYR, CACNG5, CACUL1, CADM3, CAMTA1, CAPZB, CASP12, CASP9, CCAR1, CCDC80, CCDC85C, CCL17, CCN2, CCNA2, CCNB1, CCNB2, CCND3, CCNE1, CCR6, CD200, CD44, CD47, CD52, CD69, CD81, CD9, CDC23, CDC42EP3, CDC42EP5, CDH16, CDH3, CDKN1C, CEBPA, CEBPZ, CELA2A, CELF4, CELSR1, CENPA, CEP44, CHAF1A, CHP2, CHPT1, CHRNA1, CHRND, CISD1, CISH, CLDN15, CLDN8, CLDND1, CLSPN, CNKSR3, CNNM1, CNOT2, COA1, COBLL1, COL11A1, COL18A1, COL1A2, COL4A4, COL8A1, COPS5, CORO2A, COX17, COX5A, COX8A, COXFA4, CPD, CPEB4, CPN1, CPQ, CPT2, CREBZF, CSK, CTNNAL1, CTNNB1, CTSF, CTSL, CUL1, CUX1, CX3CL1, CXADR, CYB5A, CYB5B, CYBB, CYC1, CYFIP2, CYP3A5, CYP4F11, CYP4F2, DAB2, DCN, DCP1A, DCTD, DDAH2, DDX18, DDX52, DDX6, DDX60L, DENND1B, DGCR2, DHFR, DHRS2, DHRS3, DHX38, DIO2, DKK3, DLAT, DLGAP5, DMAC2L, DNAAF9, DNAJB11, DNASE1L1, DNM2, DNMT1, DNPH1, DOCK11, DOCK2, DPP3, DPP7, DPY19L3, DTX1, DTYMK, DUS3L, DUSP1, DUSP7, DVL3, DYNLL1, DYNLL2, DYNLT1, DYNLT5, DYRK2, E2F7, E2F8, EFEMP1, EGLN3, EGR1, EIF1, EIF3K, ELF1, ENAM, ENSA, EPB41, EPG5, EPHA4, EPS15, ERGIC3, ERI1, ESRP1, ESRRG, ETFBKMT, ETNK1, ETV1, ETV5, EVA1B, EXT1, EZH2, F2, F7, FAIM2, FAM107A, FAM53C, FBN1, FBXO32, FBXO8, FBXW7, FDFT1, FDPS, FEN1, FGF1, FGF5, FGF9, FHDC1, FHOD3, FILIP1, FLNA, FLT3, FOS, FOSL1, FOXC1, FOXN4, FOXP4, FPR3, FRMPD2, FSTL1, FYN, G3BP2, G6PC1, GAL, GALNT2, GALNT3, GAN, GARRE1, GAS2L1, GCG, GHR, GHSR, GINS3, GKAP1, GLCE, GLG1, GLRX, GMPR, GNA13, GNPTG, GOLM1, GOLT1B, GORASP2, GPATCH2L, GPBP1, GPCPD1, GPR160, GPR18, GPR61, GPR68, GPRC5B, GRAP2, GRHL2, GRIA4, GRIN2D, GSDMC, GTF2E2, GTF2H3, GTF3A, GTPBP1, GUSB, GYS1, H1-2, H2AJ, H2AX, H2BC21, H3C10, H4C2, H4C3, HDAC5, HDGFL2, HEMK2, HERPUD1, HGF, HHEX, HIC2, HLA-DOA, HMBS, HMMR, HMOX1, HNF4A, HNRNPLL, HOMER1, HP1BP3, HPSE, HR, HRH4, HSD11B1, HSP90AB1, HSPA13, HSPA9, HSPB1, HSPD1, HYCC1, ID1, ID2, IDH1, IDI1, IER5, IFNGR2, IGF2BP2, IGF2BP3, IGF2R, IGFBP3, IGFBP4, IGFBP6, IKZF1, IL10RB, IL13RA1, IL18, IL27RA, IL2RA, IL2RB, IL32, ILF2, ING4, INHBB, INO80B, INPP5A, INSM2, INSR, IQGAP1, IRAG1, IRAK1, IRX3, ISG15, ITGA5, ITGA6, ITGB3, ITGBL1, JAK1, JAM2, JARID2, JMJD1C, JMJD6, JMY, KANK1, KBTBD11, KCNJ10, KCNJ15, KCNJ3, KCNK7, KCNQ1, KDM5B, KHDC4, KIF16B, KIF2C, KIF4A, KLF13, KLF9, KLHL24, KLHL28, KLK7, KMT2E, KNG1, KNL1, KRAS, KRT1, KRT6B, KRT8, L1CAM, LAMB1, LAMC2, LAPTM4B, LAPTM5, LDB2, LDHA, LEF1, LGI3, LGMN, LGR5, LILRA5, LILRB2, LIMA1, LIMK2, LIPT1, LMNA, LMO7, LPAR1, LPIN2, LPP, LRRC37A2, LRRC40, LTB, LTBP3, LTN1, LUM, LY6E, LY96, LYN, LYZL4, MAF, MAFF, MAGED2, MAGEH1, MANBA, MANEA, MAOA, MAP2K5, MAP4K4, MAPK6, MAPRE3, MARK2, MASP2, MAT2A, MBD3, MCAM, MDM2, ME2, MEAF6, MECOM, MED12, MED13L, MED20, MED9, MEGF11, MEX3D, MICALL1, MID1, MKI67, MLXIP, MMP12, MMP14, MMP2, MMP3, MNAT1, MNX1, MOB3C, MOG, MORC3, MOXD1, MRPL10, MRPL12, MRPL34, MRPL52, MRPS18A, MRPS21, MRRF, MSX1, MT-ND4L, MT1A, MTFR1, MTMR4, MUC4, MX1, MXRA7, MYH11, MYL4, MYO1G, N4BP1, N4BP2L1, NAA11, NAB2, NANOS1, NAP1L1, NAT14, NBPF14, NCAPD3, NCS1, NDC1, NDUFS6, NECAB2, NECTIN2, NEFM, NEIL2, NELFE, NEO1, NEXN, NFATC3, NFE2L1, NFE2L3, NFKBIL1, NGFR, NIBAN1, NID1, NID2, NINJ1, NMI, NMNAT2, NOVA1, NPC1, NPC2, NPM1, NR1D2, NR2F1, NR5A2, NRP2, NSA2, NSUN4, NTS, NUBP2, NUP153, NUP37, OBSL1, OLFM1, OPN1SW, OR10J5, OR10X1, OR2T10, OR4C3, OSBPL1A, OSGIN2, OSM, OTUB2, PAFAH1B3, PAK1, PAM, PAPOLA, PAPPA, PBK, PC, PCDHB13, PCDHB4, PCGF3, PCNA, PCNX2, PCSK5, PDCD11, PDCD2L, PDE2A, PDE3B, PDE5A, PDGFB, PDGFRA, PDPR, PDSS1, PDZD2, PECR, PES1, PEX39, PF4V1, PFKFB1, PFKP, PFN2, PGK1, PHC2, PHF21A, PHF5A, PHLDA1, PHYH, PIK3CA, PIK3CG, PIM2, PIP4K2A, PITPNC1, PITX2, PKIG, PLCB1, PLCG1, PLEKHA6, PLK2, PLPP3, PLSCR1, PLXNA2, PLXNB2, PMM1, PMM2, PNISR, PNMT, POLA2, POLD3, POLR2K, POLR3E, POLR3K, PON2, POU4F3, PPAN, PPID, PPP1CC, PPP1R14C, PPP1R3C, PPP3CA, PQBP1, PRICKLE1, PRKCA, PRKCD, PRRC1, PRTN3, PSCA, PSMA3, PSMA4, PSMB6, PSMB7, PSMB9, PSMC3IP, PSMD1, PSME4, PSMF1, PTBP3, PTGER2, PTGS1, PTK2B, PTP4A1, PTPDC1, PTPN14, PTX3, PUDP, PUM1, RAB15, RAB31, RAB3C, RAB42, RAD23B, RAD51, RAD51C, RAD54B, RAI2, RALB, RALBP1, RALGAPA1, RALGAPA2, RAN, RANBP1, RANBP2, RARA, RASA1, RBM39, RBP4, RCHY1, RDH10, RDH11, REN, RERE, RET, RETREG1, REV3L, RFWD3, RGCC, RGS17, RGS21, RHOH, RHOU, RIN3, RING1, RIT1, RLN2, RNASE4, RND1, RNF138, RNF182, RO60, RPA1, RPE, RPL12, RPL30, RPP14, RPP38, RPRD2, RPS11, RPS23, RPS28, RPS3, RPS4Y1, RPS6, RPS6KA2, RPS6KA6, RPS6KB2, RPUSD2, RRM2, RRP1B, RRP9, RRS1, RSPO1, RSRP1, RTCA, RTP4, RUNX2, S100A1, S100A2, S100A4, S100A8, S100A9, S100PBP, SAMSN1, SAP30, SCD, SCHIP1, SCNN1A, SDHC, SEC14L1, SEC24D, SELENOP, SEMA3B, SEMA6A, SEMA6D, SEPTIN6, SERP1, SERPINA1, SERPINA5, SERPING1, SETD1A, SGCD, SH2B1, SH3BP4, SH3BP5, SH3GL3, SH3GLB1, SH3KBP1, SH3RF1, SHC1, SHPRH, SIKE1, SIN3A, SKIL, SLC14A1, SLC15A1, SLC1A4, SLC22A4, SLC25A44, SLC29A3, SLC2A1, SLC2A3, SLC33A1, SLC35B1, SLC37A4, SLC39A6, SLC47A1, SLC48A1, SLC4A10, SLC61A1, SLC66A3, SLC6A8, SLC7A11, SLC9A5, SLF1, SMAD3, SMCO4, SMOX, SNCA, SNED1, SNRK, SNRNP70, SNRPA1, SNX10, SNX2, SNX25, SOCS2, SOCS3, SOD2, SON, SOX2, SOX9, SPATA33, SPEG, SPRR1A, SPTSSB, SQSTM1, SRGN, SRI, SRPK2, SRSF7, SRSF9, SSB, ST3GAL2, ST6GALNAC3, ST7, STAG2, STAR, STARD5, STARD8, STAT2, STAT4, STK25, STS, STX12, STXBP4, SWAP70, SYNE3, SYT11, SYTL2, SYVN1, TACR3, TAF4B, TAF8, TARBP1, TARS1, TAS1R1, TBC1D31, TBCA, TBCB, TCF4, TCFL5, TCTA, TDG, TES, TEX47, TFAP2A, TFF3, THBS3, TIMM10, TIMP2, TIMP3, TLCD1, TLE3, TM4SF1, TM4SF20, TMBIM6, TMEM115, TMEM154, TMEM40, TMEM42, TMEM70, TNC, TNFAIP2, TNFRSF10C, TNFRSF1B, TNFRSF9, TOB1, TOP2A, TP53TG5, TP63, TPM3, TPR, TRADD, TRAF5, TRAPPC11, TRIM27, TRIM32, TRIOBP, TRIP10, TSC1, TSHB, TSHR, TSPYL1, TSR2, TUBB, TUBB4B, TWF2, TXNIP, TXNL1, TYSND1, U2AF1, UBA52, UBE2F, UBL5, UBXN7, UCHL3, UGT1A3, UGT2B4, ULBP2, UNG, UROD, UTP25, VAMP2, VBP1, VCAM1, VCL, VEGFA, VPS37B, VWF, WASHC3, WASHC4, WBP11, WEE1, WRAP73, WWP2, XAF1, XKR4, XPOT, XRCC4, YAF2, YBX1, YIF1B, YWHAZ, ZBTB20, ZBTB7A, ZCRB1, ZDHHC20, ZFAND5, ZFTRAF1, ZMYM1, ZMYM2, ZNF174, ZNF304, ZNF385B, ZNF394, ZNF426, ZNF544, ZNF629, ZYX

Column: 1476-4598-12-70-S6.xlsx-c2_all_v3_1_symbols_7ARACNE_FAe-Unnamed_106
Genes (934): ABCD2, ABHD2, ABI3BP, ACADVL, ACOT11, ACOT9, ACRV1, ACSL6, ACTR2, ACTR3, ADAM17, ADAM18, ADAMTS5, ADGRG2, ADISSP, AEBP1, AGPAT5, AGTR1, AHCYL1, AKR1C3, AKT1S1, ALAD, ALDH1L2, ALDH3B1, ALDH4A1, ALDH9A1, ALKBH1, AMZ1, AMZ2, ANGPTL2, ANGPTL4, ANKH, ANKRD13A, ANXA4, AP1M2, AP3B2, AP3M2, AP4B1, APCS, APOC3, AQP3, ARHGAP1, ARHGAP11A, ARHGAP27, ARHGAP32, ARHGDIB, ARHGEF26, ARID5B, ARL5B, ARMC9, ARSB, ARSL, ASPM, ASS1, ATL2, ATP2A2, ATP5PB, ATP5PF, ATP6V0A1, ATP6V1E1, ATXN2L, AUNIP, AURKA, AURKC, AVL9, AVPR1B, B2M, B3GNT6, BAD, BASP1, BATF3, BCAT2, BCL2, BCL2L11, BCL6, BCL7B, BCLAF1, BIK, BMP2, BORCS8, BRIP1, BTBD10, BTG1, BTG2, BTN2A1, C1orf21, C1orf226, C6, CABP7, CACNA2D1, CACNA2D3, CALM2, CANT1, CAPN6, CAPN7, CAPZB, CARM1, CASP6, CASP8, CAT, CAV1, CAVIN1, CAVIN2, CBFA2T3, CBLB, CCDC102B, CCKAR, CCL22, CCN2, CCN5, CCNB1, CCND2, CCNG2, CCNH, CD14, CD200, CD226, CD2AP, CD55, CD9, CDC42, CDC6, CDC7, CDH1, CDK1, CDK10, CDK2, CDKN2C, CDKN3, CDR2, CDV3, CEACAM1, CEBPB, CEMIP, CENPC, CENPF, CENPV, CEP20, CEPT1, CER1, CHD2, CHD4, CHI3L1, CHLSN, CHRAC1, CHRM2, CIRBP, CLDN9, CLEC2B, CLIC3, CLTB, CLYBL, CNIH1, CNOT8, CNPY3, COG5, COL4A1, COL5A1, COPB1, COX10, COX6A1, CPT2, CRIP2, CRIPT, CRKL, CRP, CRYAB, CRYL1, CSAD, CSF3, CSPP1, CST4, CTBP2, CTNS, CTSO, CXADR, CXCL8, CXCR1, CXCR4, CYP1B1, CYP2W1, CYP3A7, CYP4B1, CYP4F3, DAO, DAP, DAPP1, DCK, DCLK1, DDAH1, DDIT4, DDX52, DEF6, DEK, DENR, DHCR24, DHODH, DHRS3, DHX40, DIDO1, DIO2, DNAJC1, DNAJC10, DNTTIP2, DOCK2, DST, DUSP1, DUSP16, DUSP4, DUSP5, DYNC1LI1, DYRK3, EEA1, EFHB, EGFL7, EGLN3, EHBP1, EHD4, EHHADH, EIF1, EIF2B4, EIF2S1, EIF3F, EIF3M, EIF4A1, EIF4B, EIPR1, EMC2, EML4, EMP3, EMX1, ENO1, ENO2, EPB41L1, EPHA1, EPHA4, EPHA7, ERAP1, ERBB2, ERC1, ERCC5, ERICH5, ERP29, ESF1, ESPL1, ESRP1, EVA1B, EVI2B, EXOC2, EXT2, EYA3, F2R, F2RL1, F7, FAABTP, FADS2, FAM149A, FAM168A, FAM204A, FAM219A, FAM43A, FANK1, FARSA, FAU, FBLN5, FBN1, FBXL4, FCGR2A, FEZ1, FGF5, FGF8, FGFR4, FHIP2A, FHL2, FIGN, FIGNL1, FMNL1, FMO5, FNBP1L, FOXO1, FPR2, FREM1, FRMD5, FSTL1, FUBP1, FXR1, FZD5, FZD6, FZD7, G3BP2, GAA, GABRR2, GALE, GCGR, GCLM, GDE1, GDF5, GDF6, GET1, GIMAP5, GINS1, GIPC1, GJA1, GLRB, GLYATL2, GNPTAB, GPX1, GRIK1, GRIN3A, GSE1, GSK3A, GSK3B, GSPT1, GSTA2, GSTM4, GYG1, H2AC13, H2AZ1, H2BC21, H3C13, H3C15, H3C3, H4C1, H4C5, H4C8, HAAO, HAO1, HCAR3, HCN2, HDGF, HEBP1, HEBP2, HELLS, HERPUD1, HEXA, HEXIM1, HJURP, HLA-B, HMGN5, HMMR, HNRNPA2B1, HNRNPA3, HNRNPC, HOXC9, HPSE, HRH1, HS2ST1, HSPA5, HSPBP1, HSPG2, HTRA1, ICOSLG, ID2, ID3, ID4, IDE, IFIT3, IFITM1, IFNGR1, IFT70A, IGFBP2, IGFBP7, IGL, IGLL1, IKZF3, IL17A, IL18, IL2RA, IL2RB, IL33, IL6ST, ILDR1, IMP4, IMPA2, IMPDH1, INA, INAVA, INCENP, ING4, INPP5D, IRAK2, IRF2BPL, IRF4, ITGA3, ITGB1, ITGB2, ITIH5, JAG2, JAM2, JOSD1, KCNG4, KCNJ16, KCNRG, KDM2B, KIF11, KIF20A, KIF23, KIF26A, KIF6, KIR2DL2, KL, KLF5, KLF6, KLHL15, KRT15, KRT19, KRT7, KRT8, LAIR1, LAMA3, LAMB1, LAMP2, LAS1L, LCMT1, LDHC, LIG1, LONRF2, LPAR4, LPL, LRIG1, LRP6, LRRC75A, LSP1, LTF, LYZ, MAD2L1, MAGT1, MAL2, MALT1, MAN1C1, MANF, MAP2K7, MAP3K9, MAP4, MAPK11, MAPRE1, MARCHF6, MARK4, MAT1A, MBNL1, MBP, MBTPS2, MCM10, MCM4, MCM5, MCM6, MCTS1, ME1, MED1, MEF2D, MEIG1, METTL26, MEX3C, MFSD6, MGP, MINDY2, MIS12, MKI67, MKNK2, MLH1, MLXIPL, MMP1, MMP14, MMP3, MMP7, MPC1, MRPL3, MRPS12, MRPS22, MRTFB, MS4A2, MS4A4A, MSL3, MT-ND2, MT1HL1, MT3, MTNR1A, MTX2, MUC20, MUS81, MYC, MYL5, MYL6, MYO5A, MYO6, NAA25, NAALAD2, NACAD, NAMPT, NANOS1, NASP, NAV1, NAXE, NBL1, NCAPG2, NCLN, NCOA6, NDUFA12, NDUFS2, NEFH, NEK7, NELL1, NFKBIA, NHP2, NIPSNAP2, NIPSNAP3B, NKX2-8, NME1, NME6, NMT2, NOA1, NOLC1, NOP16, NPDC1, NPSR1, NPTXR, NRAS, NRG1, NRG2, NRN1, NRP1, NSF, NTRK2, NTSR1, NUDCD3, NUP50, OGFRL1, OLFML1, OLFML2A, OLR1, OR10Z1, OR2B11, OR2C1, OR2F1, OR2T8, OR4F16, OR4S1, ORAI2, OSBPL10, OTUD1, P2RX5, PABPC1, PALM2AKAP2, PARVG, PATJ, PCGF1, PCNA, PDE1A, PDE8B, PDGFB, PDIA3, PDIA4, PDPK1, PDSS1, PELI1, PELI2, PEX3, PGAP6, PGK1, PGRMC2, PHC2, PHF2, PHIP, PHLDB2, PHOX2A, PIDD1, PIGZ, PIK3C2A, PIKFYVE, PIPOX, PITPNB, PITX2, PKP2, PLA2G1B, PLA2G4A, PLAG1, PLAU, PLAUR, PLBD1, PLCB1, PLCE1, PLCG2, PLCH1, PLCXD1, PLXNB2, PMM2, POLE, POLR1B, POLR2B, POLR2F, POLR2K, POMGNT2, PPARG, PPBP, PPEF2, PPFIBP1, PPIAL4A, PPIC, PPIF, PPM1B, PPP1R3C, PPP2R2B, PPP2R5A, PPP6R3, PRDM14, PRDX1, PREX1, PREX2, PRIM2, PRKAB2, PRKCA, PRKCB, PRKN, PRODH, PROSER1, PRPF4, PRPS2, PRR11, PRRC2C, PRRG2, PRRX1, PSMA1, PSMA6, PSMA7, PSMB10, PSMB7, PSMD2, PSMD3, PTBP1, PTF1A, PTGES2, PTGFRN, PTGS1, PTK7, PTPN11, PTPRK, PTPRM, PTS, PUM2, PYCR3, QDPR, QSER1, RAB1A, RAB5C, RABIF, RAD23A, RAD51, RAD51AP1, RALGDS, RAP1A, RAP1GAP, RAP1GAP2, RBM25, RBM5, RBM8A, RBMS1, RCBTB2, RECK, RECQL4, RELA, RELN, RENBP, RGS10, RGS13, RHOA, RHOG, RIC8B, RIGI, RIPK4, RNASEL, RNF6, ROCK1, RPGR, RPL12, RPL8, RPRM, RPS10, RPS17, RPS19, RPS21, RPS24, RPS27L, RPS28, RPS29, RPS3, RPS5, RPS6KA3, RPS6KB1, RPS7, RPSA, RRAD, RRM1, RTL8C, RTN4R, RTN4RL1, RUFY1, RXFP3, S100A8, SAMD9L, SAMM50, SAMTOR, SAP30, SAP30L, SARDH, SATB1, SBNO1, SCCPDH, SCD, SCG5, SCT, SDC1, SDF2L1, SEC11C, SEC62, SENP7, SEPSECS, SERPINB12, SERPINB5, SERPINE1, SERPINF1, SF1, SF3B2, SFTPD, SGK1, SGMS2, SGO2, SH2D4A, SHCBP1, SHISA8, SHPRH, SIK1, SIM2, SIRPB2, SKAP2, SLC12A7, SLC15A1, SLC16A2, SLC16A5, SLC17A4, SLC25A17, SLC25A4, SLC29A3, SLC2A5, SLC30A1, SLC30A5, SLC34A2, SLC35A3, SLC41A1, SLC45A3, SLC4A1AP, SLC4A7, SLC6A13, SLC7A1, SLFN12L, SLPI, SNCG, SNRPA, SNRPB, SNRPE, SNTG2, SNX1, SOCS1, SOCS2, SOD2, SON, SORL1, SOS1, SOX2, SOX4, SOX9, SP3, SPAM1, SPARC, SPINK1, SPOP, SPPL3, SPTSSA, SREBF2, SRGN, SRSF1, SRSF10, SRSF4, SSR4, SSX2IP, ST3GAL1, ST3GAL3, ST6GALNAC5, STAB1, STAG1, STAM, STAM2, STAT6, STC2, STK3, STK32C, STK39, STON1, STX3, STYX, SUCLG1, SULF2, SULT1C2, SUMO1, SUV39H2, SYN2, TAF3, TAOK1, TAP1, TAPBP, TAX1BP3, TBC1D13, TBL2, TCF7L2, TCN1, TFAM, TFCP2L1, TFDP1, TFF2, TFR2, TFRC, TGFBI, TGFBR1, THBS1, THBS4, THEM4, THSD4, TIMM44, TINAGL1, TKTL1, TLR1, TM7SF3, TMED3, TMEM116, TMEM178A, TMEM243, TMEM268, TMEM38A, TMEM41B, TMEM50B, TMEM87A, TMEM97, TMPRSS2, TMPRSS6, TMSB10, TMT1A, TMT1B, TMTC2, TNFRSF10B, TNFRSF25, TNFSF14, TNS2, TNS3, TOB1, TOP2B, TP53, TP53I13, TPBG, TPM3, TPPP, TRAM1, TRIB2, TRIM33, TRIM36, TRIM38, TRIM46, TRIM8, TRPS1, TSC1, TSC22D3, TSEN34, TSSK6, TTK, TTN, TTYH1, TUBD1, TUBGCP4, TWF1, TWIST2, TXNIP, TYROBP, TYRP1, UBA52, UBAP2L, UBE2A, UBE2D3, UBE2F, UBE2N, UBL3, UBR1, UCK2, UNG, USP1, USP9X, UTP18, UTP25, VAMP2, VAPA, VAV3, VCAN, VCF1, VDR, VPS37B, VPS37C, VPS41, VRK1, VWA5A, WEE1, WFDC2, WNT10A, WNT4, WWTR1, XDH, XPNPEP2, XRCC5, YBX1, YIPF5, YTHDF3, YWHAG, YWHAZ, ZBED2, ZBTB43, ZBTB6, ZC2HC1A, ZFP28, ZFYVE1, ZNF148, ZNF311, ZNF410, ZNF43, ZNF536, ZNF576, ZNF589, ZSCAN16, ZWINT

Column: 1476-4598-12-70-S6.xlsx-c2_all_v3_1_symbols_7ARACNE_FAe-Unnamed_107
Genes (929): AASDH, ABCD1, ABCE1, ACAA1, ACAA2, ACP1, ACSL3, ACTA1, ACTG2, ACTRT1, ADA2, ADCY9, ADD3, ADH1A, ADRM1, AHNAK, AHSA1, AHSP, AIPL1, AK5, AKNAD1, AKR1C3, AKT1, ALDOA, AMER2, AMFR, AMOT, ANGPTL2, ANKRD22, ANKRD35, ANKRD50, ANKRD55, ANOS1, AP1S1, AP5Z1, APOD, APOM, APP, ARFGAP2, ARHGAP11A, ARHGAP44, ARHGAP6, ARHGEF11, ARHGEF6, ARID1A, ARL16, ARL4A, ARMCX1, ARPP21, ARRDC3, ARSG, ASNS, ASPH, ASPM, ATAD1, ATAD2, ATL3, ATP2A2, ATP5F1C, ATP5F1D, ATP5PO, ATP6V0A2, ATP6V1G1, ATXN1, ATXN10, AURKA, AURKB, AVIL, AXIN2, AZI2, BAIAP2, BBS12, BCKDHB, BCL2L1, BCL7B, BHLHE40, BMI1, BMP5, BMP7, BRSK2, BSG, BTG3, BUB1, BUB1B, C11orf58, C15orf62, C1orf54, C6orf118, CACNA1C, CALU, CANT1, CAPN1, CAPNS1, CASK, CASP6, CATSPER2, CAVIN3, CBL, CBY1, CCDC120, CCDC9, CCDC9B, CCL18, CCNA2, CCNB1, CCND2, CCNE1, CCNE2, CCNF, CCNG2, CCNI, CCPG1, CD1C, CD300C, CD36, CD38, CD40, CD99, CDC14A, CDC25B, CDC42EP3, CDC45, CDC7, CDH17, CDH3, CDH5, CDIP1, CDK4, CDK6, CDO1, CDS1, CEBPE, CELF2, CENPM, CEP19, CERS6, CFAP119, CFAP221, CGGBP1, CHAD, CHEK1, CHI3L1, CHRDL2, CHST6, CKB, CLDN2, CLDN4, CLEC5A, CLK3, CLPTM1, CLU, CMC2, CMSS1, CMTM7, CNDP2, CNFN, CNOT2, COL1A1, COL4A4, COL4A6, COL5A1, COQ5, CORO1A, CORO1C, COX6B2, CREM, CRYL1, CS, CSAD, CSF2RB, CST3, CTLA4, CTSG, CTSO, CXCL1, CXCL12, CXCL2, CXXC5, CYB5A, CYCS, CYP19A1, DACT1, DAPP1, DARS1, DBI, DCTN4, DDR2, DEFB127, DENND4B, DEPP1, DHCR7, DHFR, DHH, DHX15, DIPK1B, DLGAP2, DMD, DMTN, DNAJC1, DNAJC9, DNASE2B, DNM2, DNMT3A, DNTTIP2, DOK4, DPM3, DPP4, DRG2, DSCC1, DSE, DSG2, DUSP2, DVL3, E2F1, EBF1, ECHS1, ECT2, EEF1B2, EEF1D, EFHC1, EGFR, EID1, EIF1AX, EIF2S1, EIF4EBP1, ELOC, ELOVL2, EMC9, ENO3, ENOSF1, ENPP3, EPHA2, EPS15, EPS8, ESF1, ESPL1, ETV1, EXOC3, EXOC6, EXOSC8, F2, F2R, FA2H, FAAP20, FABP4, FABP7, FAS, FAXDC2, FBLN2, FBXO9, FCGR2A, FGF10, FGF13, FGF17, FGF7, FGFR1, FGFR3, FGG, FHOD3, FILIP1L, FKBP5, FLNA, FLRT2, FOS, FOSL2, FOXA2, FOXO1, FPR1, FUT7, GAB2, GABRA1, GADD45B, GADD45GIP1, GAK, GALE, GALK1, GALNT12, GATA1, GBP4, GCAT, GCK, GDI2, GEMIN2, GEMIN6, GFM1, GGCX, GGTA1, GIGYF2, GJA1, GJA9, GLDC, GLRX, GLS, GLUD2, GMDS, GNA13, GNL1, GNPNAT1, GPD1L, GPM6A, GPRC5A, GRAMD1C, GRHL2, GRIK2, GRINA, GRSF1, GSK3B, GSTA4, GTF3C2, GTSE1, GUCD1, GZMA, H1-8, H2AC20, H2AC6, H2AZ1, H2BC5, H3C12, H4C13, H4C2, H4C3, H4C4, H4C6, HACD3, HADH, HAP1, HAS2, HAT1, HCAR2, HDAC7, HEG1, HEPACAM, HES6, HGF, HIBADH, HIF1A, HIGD1A, HIKESHI, HINT1, HLA-DMA, HLA-DQA1, HMGA1, HMGB2, HMMR, HNRNPA2B1, HNRNPC, HOPX, HOXB13, HOXD10, HPRT1, HSD17B1, HSP90AB1, HSPA5, HSPA9, HSPB3, HSPD1, HSPE1, ICAM1, ICAM2, ICAM5, ICOS, ID1, ID3, IDH2, IDH3G, IDS, IER2, IFIH1, IFIT1, IFITM1, IGF1, IGF1R, IGFBP2, IGFBP3, IGSF3, IHH, IL15RA, IL2RG, IL32, IL3RA, IL6, IMPA2, INPPL1, INSIG1, IPO7, IRF1, IRF2, IRF4, IRF8, IRGQ, IRX1, ISG20, ITGA3, ITGA6, ITGB1, JAG1, JARID2, JUNB, KATNB1, KCNE4, KCNH2, KCNJ15, KCNJ8, KCNK1, KCNMB1, KCTD12, KDR, KIF11, KIF12, KIF1B, KIF5C, KIR2DL3, KLK6, KLRG1, KPTN, KRAS, KRT14, KRT4, KRT80, KSR1, LAMA4, LAMB1, LAMP1, LANCL1, LARP4, LCE3C, LEF1, LETMD1, LGALS2, LHX3, LIF, LIM2, LIPA, LIPH, LONP1, LOXL2, LPCAT4, LRFN3, LRP4, LRP5, LRP8, LRRC59, LRRC7, LSM2, LTBP1, LY6E, MAB21L2, MAD2L1, MAGEA6, MAMDC2, MANEAL, MAOA, MAP3K1, MAP3K11, MAP3K4, MAPK14, MAPKAPK3, MAPKBP1, MARCHF3, MARCKSL1, MARVELD3, MAST4, MATN3, MAU2, MBNL1, MCHR1, MCM2, MCM4, MCM5, MDM4, MED11, MED29, MED7, MEF2D, MEOX2, MEP1B, MGAT4C, MGMT, MIMS1, MINPP1, MITF, MKKS, MKNK1, MLEC, MLLT11, MLLT3, MLN, MMP15, MMP16, MMP9, MPHOSPH9, MPO, MRPL12, MRPL22, MRPL9, MSMO1, MSN, MSRB2, MT-ND2, MT1A, MTHFD1, MTNR1B, MXRA5, MYBL2, MYCN, MYH11, MYL9, MYLK, MYO1E, MYO1F, MYO5A, MZF1, NAMPT, NAPA, NAXE, NBEA, NDE1, NDUFB2, NDUFS7, NEK6, NENF, NEU3, NFKB1, NHERF1, NID1, NINL, NLRP11, NLRP6, NMT1, NMU, NONO, NPC1, NR1D2, NR1H2, NR1H3, NR1H4, NR4A1, NRG1, NRP1, NRXN3, NSMF, NUCKS1, NUFIP1, NUP133, NUP153, NUP85, NUPR1, NUSAP1, NXN, OAS1, OBI1, OGN, OPN1MW, OR10G7, OR10T2, OR1C1, OR2T3, OR6K6, ORC6, OSBPL11, OSBPL1A, OSER1, OSM, OXT, PAGR1, PAIP1, PAK6, PALB2, PAPPA, PARPBP, PARVA, PATZ1, PBXIP1, PC, PCDHGC5, PCMT1, PCNA, PCP4, PCSK6, PDCD6IP, PDE1B, PDE1C, PDE2A, PDE4B, PDE4D, PDE6D, PDE8B, PDGFA, PDP2, PDS5A, PECAM1, PEG3, PER2, PEX3, PGM2, PGPEP1, PHC1, PHF3, PHLDA1, PHTF2, PIGQ, PIK3CD, PIK3R1, PIK3R3, PINK1, PKMYT1, PKNOX1, PKP1, PLA2G15, PLA2G2A, PLAUR, PLCB2, PLCB3, PLD1, PLEKHA3, PLOD1, PLOD2, PLP2, PLPP3, PLXDC1, PMM1, PNP, PNPLA8, POLD4, POLR1A, POLR1C, POLR3K, POMC, PON2, POU2AF1, PPP1R13B, PPP2CB, PPP2R2C, PRC1, PREP, PRKACB, PRKCE, PRKCG, PRR16, PRRG4, PRSS22, PSMB10, PSMB5, PSMB8, PSMC1, PSMC3IP, PSMD11, PSMD3, PSMD4, PSMD6, PTGER3, PTGER4, PTGES3, PTGFRN, PTK2, PTP4A1, PTP4A2, PTP4A3, PTPRE, PYGB, R3HDM1, RAB27A, RAB31, RAB6B, RABGAP1, RAD23A, RAD50, RAN, RAP1A, RAP2B, RAPGEF2, RASL10A, RASSF2, RBBP6, RBBP7, RBFOX2, RBM4, RBM43, RBMS1, RBP4, RDX, RECQL4, REL, REP15, RETREG1, REXO4, RFX7, RGS19, RHOQ, RIN1, RLF, RND2, RNF19B, RNF2, RO60, ROCK2, RPL15, RPL27A, RPL35, RPLP1, RPS16, RPS19BP1, RPS25, RPS28, RPS6, RPS6KB1, RPS7, RPS8, RRAS, RRM1, RRS1, RWDD1, RXYLT1, S100A16, SAXO6, SCAF11, SCAF8, SCG5, SCMH1, SCNN1A, SCTR, SDC3, SDCBP, SDHD, SDS, SEC23IP, SELENOP, SEMA3E, SEMA4G, SEMA6D, SEMG2, SENP5, SEPHS1, SERPINF1, SERPING1, SERTAD2, SFMBT2, SFRP2, SGO2, SGPL1, SH3BGRL3, SH3GLB2, SHCBP1, SHOC2, SIAH2, SIRAL1, SIRPA, SIRT5, SIX2, SKIL, SKP2, SLC14A1, SLC16A3, SLC22A17, SLC25A13, SLC25A43, SLC2A1, SLC2A3, SLC35B2, SLC35C1, SLC38A1, SLC38A10, SLC38A4, SLC39A14, SLC39A4, SLC6A2, SLC6A8, SLC7A8, SLIT2, SMAD6, SMC4, SMDT1, SMG9, SMPDL3B, SMUG1, SMURF2, SNAI1, SNAP23, SNRK, SNRNP70, SNRPA1, SNRPB2, SNRPD1, SNRPF, SOX1, SP4, SPAG4, SPAG5, SPARCL1, SPART, SPCS1, SPIN1, SPINK2, SPRED1, SPRY2, SPRYD4, SPSB2, SPTSSA, SRD5A2, SRGAP1, SRSF11, SRSF2, SRSF6, SSBP2, SSR4, SSTR2, SSTR4, ST3GAL4, ST3GAL6, STAC3, STAT1, STEAP3, STIM1, STK17A, STMN2, STON2, STX1A, SUCO, SUGT1, SUSD6, SVIL, SYT5, SYTL1, TACC3, TARDBP, TAX1BP3, TCF19, TCF7, TDP2, TEC, TENT5B, TGIF2, TGM5, THBD, THBS1, THUMPD1, TIA1, TIAM1, TIPARP, TK1, TLCD3B, TMEM106C, TMEM123, TMEM268, TMEM38B, TMEM45A, TMEM86B, TMOD2, TNC, TNFRSF4, TNKS, TOB1, TOM1L1, TOP2B, TOX3, TPD52L1, TPM1, TPM3, TRAIP, TRIM13, TRIM32, TRIO, TRIP11, TRIQK, TSC2, TSG101, TSHZ3, TSPAN7, TSTD1, TTC33, TUBA1A, TUBA1B, TUBB2B, TWF1, TXLNA, UBA52, UBE2C, UBE2D2, UBE2D3, UBE2Q1, UBE2QL1, UBN1, UBXN1, UBXN4, UCK2, UHMK1, UHRF2, UROS, USP22, USP9X, UTP6, VCPKMT, VDAC3, VEGFA, VIM, VPS26C, VPS53, VRK1, VSIR, VSTM4, VWA1, VWF, VXN, WASL, WDR90, WEE1, WFDC5, WIF1, WIPF1, WNT10A, WNT4, WWP1, XRCC5, ZC3H13, ZC3H7B, ZFAND5, ZNF16, ZNF184, ZNF202, ZNF25, ZNF318, ZNF43, ZNF521, ZNF547, ZNF658, ZNF691, ZNRF1, ZPBP, ZSCAN10

Column: 1476-4598-12-70-S6.xlsx-c2_all_v3_1_symbols_7ARACNE_FAe-Unnamed_108
Genes (931): ABAT, ABCA3, ABCC5, ABCC8, ABHD16A, ABHD17A, ABHD17C, ABHD6, ACKR3, ACLY, ACSS2, ADAMTS2, ADD3, ADORA2B, ADRM1, AEN, AFF3, AFP, AGO2, AKT2, ANGPT1, ANK2, ANKH, ANKRA2, ANKRD22, ANO10, ANP32B, ANXA3, ANXA4, ANXA6, AP1AR, AP3D1, APBB1IP, APLP2, APOB, APOBEC3C, ARAP3, AREG, ARFGEF1, ARHGAP10, ARHGAP19, ARHGEF17, ARHGEF2, ARHGEF3, ARID3A, ARL13B, ARL5A, ARMCX3, ARPC1B, ASPDH, ASPG, ASPM, ASS1, ATAD1, ATF3, ATG101, ATG5, ATP11A, ATP1B1, ATP2B1, ATP6V1C1, ATP6V1E1, ATXN1, ATXN2L, AURKA, B3GALNT1, B3GNT2, B4GALT5, B4GALT6, BAG2, BBLN, BCAP31, BCAT2, BCL2L11, BCL2L2, BCL3, BDH2, BEX1, BFSP1, BHLHE40, BID, BMP2K, BMP7, BMPER, BMPR1A, BOK, BRCA2, BRIP1, BUD23, BZW1, C16orf54, C1GALT1C1, C22orf39, C2orf72, C7orf33, CACTIN, CACYBP, CALM2, CALY, CAMK2G, CAPN3, CAPRIN1, CAT, CBL, CBLB, CBY2, CCDC190, CCDC80, CCDC88A, CCL2, CCL22, CCL5, CCNA2, CCNB2, CCND1, CCNE2, CCNG1, CCNL1, CCR6, CCR8, CD163, CD24, CD244, CD302, CD37, CD44, CD58, CD7, CD99, CDC123, CDC20, CDC40, CDC42EP2, CDC42EP3, CDC6, CDC7, CDCA8, CDK1, CDK10, CDK13, CDK2, CDK2AP2, CDV3, CDYL, CEBPB, CEMIP, CENPA, CENPF, CENPH, CENPI, CENPU, CFAP95, CFAP97, CHAF1A, CHD1L, CHD8, CHI3L1, CHORDC1, CHST11, CHST4, CIDEB, CISD1, CKLF, CKS2, CLDN11, CLDN12, CLDN2, CLDN22, CLEC4M, CLEC7A, CLN8, CLTRN, CLU, CLVS1, CNPY2, COL3A1, COL4A5, COL6A1, COMMD2, COPG1, COX6A2, COX6B2, COX7B, CPS1, CPT1B, CPT2, CRABP1, CRHBP, CRIM1, CSF2RA, CST3, CTBP2, CTNNA1, CTSC, CUL9, CXADR, CXCL2, CXCL5, CXCR4, CYP26B1, CYP2C18, DCTN3, DDR2, DDX49, DDX60, DEFB129, DLGAP5, DMAC2, DNAJB6, DNAJC16, DNAJC6, DNMBP, DOK3, DPP3, DPP6, DPYD, DPYSL2, DQX1, DRG1, DSTN, DTNA, DUSP12, DUSP7, E2F6, EDARADD, EDIL3, EEF1E1, EFNB2, EFS, EFTUD2, EGFL6, EGFR, EIF2AK3, EIF2B1, EIF3A, EIF5B, ELL, ELOVL1, ELOVL6, ENOX1, EPB41, EPB41L5, EPDR1, EPHX4, ERCC1, ERLIN1, ERO1A, ERP44, ETS1, ETV1, EXO1, EYA3, F13A1, F2RL1, FAAP100, FADS1, FADS3, FAIM, FANCE, FBN1, FBN2, FBXL7, FCER2, FERMT1, FGB, FGD6, FGF16, FGF6, FGFR3, FIRRM, FITM1, FKBP1A, FLT3LG, FMO3, FNBP1L, FNDC3B, FNIP2, FOLR1, FOXL2, FPR2, FRAT2, FRMD4B, FRS2, FRZB, FSTL5, FTCD, FTSJ1, FUBP1, FXR2, FYCO1, FZD2, G3BP1, GABRA2, GALE, GALK2, GALNT12, GALNT2, GATA2, GCDH, GCNT1, GDF1, GDF5, GFOD1, GFUS, GGA2, GGNBP2, GHRH, GIGYF2, GIPC2, GLG1, GLMP, GLRX, GLUL, GMFB, GNA13, GNAI1, GNG13, GNL3, GNMT, GOLGA4, GOLT1B, GP1BB, GPC4, GPC6, GPER1, GPNMB, GPR108, GPR160, GRAMD2A, GRIA1, GRIK3, GRK3, GRN, GSN, GSTA4, GSTZ1, GTF2F2, GTPBP3, H1-1, H2BC1, H2BC3, H2BW2, H4C14, H4C5, H4C6, H4C9, HADHB, HCAR2, HDAC9, HEBP1, HELLS, HES1, HES6, HGS, HIF1A, HIPK1, HLA-A, HLA-B, HLA-DMA, HLA-DPB1, HMGB3, HMMR, HMOX1, HNRNPA1, HOXA2, HOXB13, HOXC12, HOXC13, HPCAL4, HS3ST4, HSPA4L, HSPA9, HTRA1, ICOS, ID2, IDH1, IDH3B, IFIT2, IFITM2, IGFBP5, IGFBP7, IKBKE, IL15, IL1R2, IL3, IL7R, IMMT, IMP4, INPP5D, IQGAP2, IRF2, IRF2BP2, IRF4, ITGA2B, ITGA7, ITGA9, ITGAL, ITGB7, ITPKB, JAM2, JMJD1C, JPH1, JUNB, KANK1, KCNA5, KCNB1, KCNH1, KCNMA1, KCNN4, KCTD11, KEL, KHK, KIAA0513, KIF13B, KIF1B, KLF15, KLHL9, KLK6, KMT5A, KRT17, KRT35, KRTAP20-1, LAGE3, LAMC1, LARP1, LAS1L, LCP1, LDAF1, LDLRAD4, LEPROT, LGALS3BP, LGALS4, LIF, LMNA, LMO2, LOC728392, LPXN, LRFN3, LRIF1, LRIG1, LRIG3, LRP1, LRRC17, LSM5, LUM, LURAP1L, LY96, MACF1, MAD1L1, MAFF, MAFK, MAN1A1, MAOA, MAP1B, MAP2K4, MAP4K2, MAPK1, MAPK8, MAPK8IP2, MARCHF8, MAZ, MBD4, MBD5, MDH1, MDM2, MEN1, MET, METTL5, MGP, MGST1, MIEN1, MINK1, MKLN1, MKRN3, MLLT1, MMP3, MNAT1, MOGAT2, MORN3, MRC2, MRPL51, MRPS35, MRPS7, MSI2, MSMO1, MT-ND3, MT1B, MT2A, MTERF4, MTMR12, MTMR6, MTPN, MTRF1, MUC20, MYC, MYCL, MYH13, MYLIP, MYO9B, N4BP2L1, N4BP2L2, NADK2, NANOS1, NAPG, NAV2, NAXD, NBL1, NCAPG, NCAPH, NCBP2, NDUFA6, NDUFS2, NDUFV3, NEB, NEK8, NELFA, NET1, NEU1, NFATC2, NFU1, NFYA, NID1, NID2, NIPBL, NLGN2, NOCT, NOLC1, NONO, NOS1, NPM1, NPR1, NPW, NPY, NR1D1, NR1H4, NR4A2, NRCAM, NREP, NT5C3A, NTM, NUDT7, NUP205, NUP214, NUP37, NXPE3, OPLAH, OR10X1, OR1A2, OR1S1, OR2B6, OR2W3, OR6N1, ORMDL2, OSBPL3, OTUD5, OTX1, OXA1L, OXTR, P4HA2, P4HB, PAFAH2, PAK4, PARD6A, PAX6, PCLAF, PCYT1A, PDCD2, PDCD6, PDE10A, PDE8A, PDGFC, PDGFRB, PDHB, PDIA4, PDK1, PDK3, PDLIM3, PDLIM7, PDPK1, PDYN, PEG10, PELI1, PEPD, PERP, PFDN2, PGM1, PGRMC1, PIAS1, PIAS2, PIAS3, PIBF1, PIGG, PIK3CB, PIK3R2, PIK3R3, PIM1, PKHD1, PKIA, PLA2G4A, PLAAT4, PLAGL1, PLAT, PLBD1, PLCB4, PLCG2, PLD3, PLK2, PLK3, PLOD2, PLSCR1, PLXNA2, PMP22, PNPLA6, POGZ, POLR3D, PPARD, PPBP, PPIF, PPM1D, PPP1R3C, PPP1R3D, PPP2CA, PPP3CB, PPT1, PRDX2, PRDX6, PRIM2, PRKAA2, PRKCB, PRKCD, PRKCI, PRKG1, PRLR, PROKR1, PROM1, PRR18, PSAT1, PSMA1, PSMA5, PSMB10, PSMB7, PSMB9, PSMC1, PSMC2, PSMC3IP, PSMD13, PSMD14, PSMD2, PSMD4, PSMD5, PSMD6, PSME3, PTBP1, PTGER4, PTGFRN, PTK6, PTOV1, PTP4A3, PTPN13, PTPRG, PVRIG, PXDN, QKI, QRICH1, RAB1A, RAB21, RAB31, RAB32, RAB40B, RAD17, RAD23B, RAD54L, RAMP3, RAP1B, RARA, RARG, RARS1, RASL11B, RASL12, RB1CC1, RBBP4, RBM19, RBM22, RBM38, RBM42, RBMS2, RBX1, RECQL, RECQL4, RECQL5, REEP1, RET, RFXANK, RGCC, RGS10, RHAG, RHBDL3, RHOH, RHOJ, RIMS4, RIPK3, RIT2, RNF11, RNF121, RNF123, RNF138, RNF41, RNF5, ROCK1, RPL14, RPL18A, RPL26L1, RPL31, RPP30, RPS24, RPS26, RPS6KB1, RPS7, RPS9, RRAD, RRAS, RRAS2, RRM1, RRM2B, RRP1B, RSKR, RTCA, RTF1, RUVBL1, RXFP4, S100A6, SACM1L, SASH3, SAV1, SAXO6, SCAF8, SCARB2, SCD, SCN4B, SCN7A, SCNN1G, SDC1, SDHA, SEMA3D, SENP8, SERPINB3, SERPINE1, SF3B2, SFN, SGMS1, SH3GL2, SHC4, SIAH1, SIGLEC15, SIK1, SIPA1L2, SLC15A2, SLC16A6, SLC17A5, SLC22A15, SLC24A3, SLC25A39, SLC25A6, SLC2A3, SLC2A4, SLC30A1, SLC35D1, SLC37A1, SLC38A2, SLC39A4, SLC49A3, SLC52A2, SLC6A8, SLC7A6, SMAD3, SMARCAD1, SMDT1, SMIM14, SMNDC1, SMOX, SMTN, SNAP25, SNAPC5, SNCB, SNED1, SNRPA, SNRPB, SNRPD1, SNRPN, SNTA1, SOS2, SOX10, SOX2, SOX4, SPAG5, SPATA24, SPC25, SPDL1, SPOCK1, SPON1, SPRED2, SPTBN2, SRD5A1, SREBF1, SRI, SRSF1, SRSF3, SSH3, STAMBP, STARD13, SULT1C2, SUMF2, SUMO1, SYNE2, TACC1, TACC3, TACSTD2, TAF15, TAF7, TALDO1, TBC1D12, TBC1D13, TBXT, TCF19, TCIM, TERF1, TES, TEX101, TEX15, TF, TGFA, TGFB1I1, TGFB2, THAP8, THUMPD3, TIAM1, TIMELESS, TIMM23, TIMM50, TIMP3, TJP2, TLCD4, TM4SF1, TM6SF1, TMA16, TMCC1, TMEM164, TMEM204, TMEM248, TMEM40, TMEM45A, TMF1, TMSB15A, TMX4, TNFAIP6, TNFRSF10A, TNFRSF14, TNFRSF1B, TNFRSF25, TNFSF9, TOP2A, TOPBP1, TOX3, TP53BP1, TRADD, TRAK1, TRAPPC6A, TREM2, TRIM3, TRIM32, TRIM47, TRIP13, TRMT2A, TSGA10, TSHB, TSPAN18, TSPAN8, TSPY1, TSTD1, TTLL11, TUBB2A, TUBB6, TULP4, TUSC3, TXN, TXNDC5, TXNL1, TXNRD3, TYMS, UBA7, UBE2G2, UBE2L6, UBE2N, ULBP1, UMPS, UNC93B1, USP32, USP49, USP6NL, UST, VAV1, VCAM1, VCAN, VEGFC, VHL, VIM, VSTM1, VWC2, VWF, WASF2, WFDC2, WNT10B, WT1, WWC3, XBP1, XPO1, YBX1, YDJC, YIPF2, ZC3HAV1L, ZFYVE27, ZG16B, ZIK1, ZMYND11, ZNF12, ZNF135, ZNF180, ZNF263, ZNF556, ZNF699, ZZZ3
